Paper: PMC10257350
Source: Rummagene, which extracts columns of genes from supplementary tables. Genes are given as human symbols even where the study used another organism, and not in the table's order.

Column: v1.xml-Table_1-Gene_Name
Genes (5): DCLK1, PCDHA12, PFDN2, PSMC3, SLC25A39
